Paper: PMC11425820 (part 3 of 4)
Source: Rummagene, which extracts columns of genes from supplementary tables. Genes are given as human symbols even where the study used another organism, and not in the table's order.

Column: ao4c05039_si_001.pdf-64-SUMO2
Genes (157): OGDHL, ATP6V1A, MRPL10, CD200, INPP4A, ASTN1, NDUFAB1, PAK1, ATP5MG, ANOS1, TRIO, ABHD6, CACNA1A, MGST3, PIP4K2B, PLXNA1, TXN2, CTNND2, MYO5A, ACAD10, SQLE, UBQLN2, PRNP, TMEM65, ARHGEF7, NAPG, MRPS18C, REEP1, ATP2B3, NIPSNAP1, OSTC, PALM, SGSH, SRGAP1, MSMO1, DGLUCY, PITHD1, PDCD2, WEE1, RAP1GDS1, BIN1, NCAN, ADD1, MMAB, NECAP1, STK32C, TOMM70, GNG4, GIT1, MAP4K3, VTI1A, MVK, ATP5F1A, FAM162A, COA6, NMRAL1, NOTCH2, GDI1, MRPS22, GNB4, HECW2, TMEM63B, PARP14, CTNNA2, ADAP1, PCDHGB6, BANF1, STON2, ABI2, SGIP1, DNM1L, PTS, H1-5, PACS1, CDK5, MRAS, PAFAH1B1, MARCKS, IDH2, INPP5F, PITPNA, IDUA, ICMT, SRGAP2, CHTF8, SYT5, DLD, RAB3B, COX7A2L, RRP36, ADGRL1, EXOG, TLCD1, PRKCG, CLTB, PRKACB, NRXN2, HSDL1, DCD, MAP2K1, ASAH1, ATP6V1E1, TMED8, UQCRQ, DGKZ, COL4A6, CEP170, USP27X, PDHB, RTN4, ATP6V1F, RUFY2, AP2A2, KGD4, FH, GNAQ, YWHAG, MRPL30, CS, TFPI2, SLC7A5, FAHD1, PLXNC1, ACSL4, MDH1, SELENOM, MVD, TRIM3, SLC16A2, INTS14, PPP3CB, ACOT13, SRFBP1, RPL27A, GGH, SMAP2, SLC4A10, MAOA, RAC1, PRR36, ATCAY, GGA1, LETM1, ATP5F1D, SLC25A12, PRKCE, IDH3B, TPRG1L, CRAT, RHOB, TMEM132A, ITSN2, GPR107, GPSM1, GRIA2, TUBB, RAB3A

Column: ao4c05039_si_001.pdf-65-SLC39A10
Genes (160): KIF2A, RELCH, MICOS13, KIAA1671, NDUFS2, MTCL3, FASN, SMAP1, CHCHD4, BPHL, ATP5PB, SDHA, RPL19, PNPLA8, HAGH, MRPS34, CLCN6, SV2B, LGALSL, DDX39A, ATP6V1G1, NDUFA13, PCDH1, PLXNA2, CDV3, RAB33B, PDE4D, CLSTN3, TBC1D17, COQ3, PPM1E, TUBB2B, RAB39B, SBF1, MT-CO1, UQCRB, ALDH5A1, IP6K1, FARP1, ATP5PD, GRIP1, SLC25A46, PRKCA, MCEE, DMXL2, COX5A, SNIP1, CPE, SLIRP, TIMM8A, SH3GL3, SPTBN1, TIMM10, MROH1, PIN1, RUFY3, PPP1R9A, ATP5PO, RTN1, SLC1A4, POLE2, ARRB1, PTPRG, FER, PCDHGC4, ACO2, SIRT2, PPIF, HOMER1, CHRDL1, PTGES2, SRPK2, UBE2V2, AMPH, GNAI2, RPS10, DAAM1, ARFGEF3, RHEB, PPP4R3B, KBTBD11, ATP8A2, TBCB, ICA1, PCLO, DUS3L, YWHAB, PIP5K1C, ARL8A, C2orf69, ARL6, SLC4A8, NDUFAF2, DYNLL2, SH3GLB2, CYRIA, BRSK1, CCDC90B, CDKN2D, NIT2, GABRB3, RFK, STX7, CTTNBP2, DLAT, ATP5MK, GABBR1, WBP2, SS18L1, PPP1R14B, AGTPBP1, AKR1C3, LSAMP, TFAM, KIDINS220, TPPP, ATP2B2, LLPH, COX5B, DTD1, KIF3A, DCLK1, AFDN, NUDT19, MARCKSL1, GMFB, AP2M1, RTN4IP1, LBH, AKAP12, BCAN, COPS8, HRAS, DNA2, SNPH, PRKCB, PLP1, WDR7, CNTFR, DLG2, CD59, ATP5F1B, ATP1A1, ALDH1L1, PPFIA2, WDR1, DNAAF2, EDIL3, SESTD1, APBB1, PAFAH1B3, PTPRS, NFU1, AP3B2, GALNS, PVR, ATP1B3, GUCY1A2, SLC25A3, UBE3C

Column: ao4c05039_si_001.pdf-66-FBLN1
Genes (156): HABP4, MFF, KAZN, YKT6, AP5B1, AKR1A1, ME1, ZNF217, RAB2A, KSR1, GTPBP6, SMG1, CMAS, UQCRC2, DTNBP1, SH3GLB1, HSPA14, CCDC92, PGAP1, PHYHIP, SLC25A6, JMJD7, CASP3, ARMCX1, LYRM4, TXN, LONP1, CHMP3, TRAPPC6B, SSBP1, CUTC, CHAF1A, ATP5F1C, PPA1, HK1, MMAA, CFL1, MADD, UCHL3, TUFM, DNM2, NUTF2, DTX3, TBC1D10B, TRIM46, ALCAM, MTCH2, AP2B1, MRPL23, LRRC47, GGT7, PRXL2B, ATP6V1C1, SLC44A1, GPI, CDC50A, GCC2, EPN1, TOM1L2, OGDH, NDUFS8, RPIA, ITFG1, LRRC20, KALRN, ACSL1, RALA, REPIN1, ATP6V1H, ATP6V1D, WDR37, IQSEC1, MEMO1, ALDOC, FSD1, RBPMS2, RBM3, SUCLG1, PDXP, PTCD3, UQCRH, DES, RRAS2, SORCS2, MAP7D1, GRB2, PRKAR2A, ASRGL1, ACYP1, MECP2, PRDX3, EVI5L, NECTIN1, MRPL28, NTM, MIEF1, ISCU, MRPL38, MFN2, MTPN, CERS6, CLCN4, MRPS5, FGF13, KIF5C, RPL29, YWHAQ, PPP2R1A, ACSS3, LRPPRC, PRPS2, CIT, GSK3B, ACOT8, HINT1, NRAS, MAOB, LPCAT2, HINT3, KATNAL1, ATP1B2, RIOX2, HSPE1, PPP2R5E, SON, CORO1C, PLCXD3, CLYBL, MT-ND5, GDA, PHF1, EPHX1, HMGCS2, ACTR1B, SGTB, BRD4, NAV1, ENDOG, MRPS33, RPS18, USP14, IFI30, HIBCH, IRGQ, PCDHA4, PDGFRB, SPIRE1, D2HGDH, RABGAP1L, TIMM9, SLC12A4, RAB35, TIMMDC1, ANGEL2, PODXL, GSTM3

Column: ao4c05039_si_001.pdf-67-EVL
Genes (157): COA7, AP2A1, CUL2, SLC25A5, TIPRL, HIP1R, FYN, UNC13B, DAB2IP, CUTA, HIGD2A, NDUFA3, ITPA, SLC30A9, GRPEL1, CRHBP, KHDRBS3, MAP2K4, IGBP1, SUCLA2, DNAJB5, AKR1C2, DHX33, WDCP, KCTD14, POLG2, VPS37B, CLIP2, RAB9B, AKAP10, APOO, PC, FMNL2, MT-ND4, ATP13A2, AGK, RAPGEF6, SYT11, MTCH1, UBFD1, ARPP19, MIEN1, PACSIN3, PCBD1, SLC29A1, UBE2N, SYNJ1, TENM2, AP2S1, SLC25A11, OXSM, ITGA2, WAC, RPL4, MTHFD1, YBX2, ZFAND1, DPPA4, STX6, CMIP, L3MBTL3, RNF213, HSPA12A, ACSL3, ARHGAP35, CELF2, ACYP2, SPON1, RAB15, UQCRC1, ATP6V0D2, BRK1, MRPL47, C8orf82, PPP2R2D, SLC3A2, CCDC91, LIN28A, MRPL3, RACGAP1, SCAF1, GSK3A, NLGN2, MRPL49, VAMP7, SFXN5, EDEM3, GYG2, MCTS1, CAPN5, TTC7B, NDUFS4, ZNF532, PRKAB2, FAM234A, MORF4L2, EDC4, HERC2, AK1, NISCH, FBXO21, COXFA4, NSF, NDUFA8, MYOF, NDUFS3, PCSK1, APP, MPP2, GPHN, FUNDC2, PRSS23, SAMHD1, RPP30, ARHGAP5, FSD1L, ABRACL, MT-ATP8, MARK4, NID1, PHKB, MTFR1L, THADA, OLA1, CYRIB, BCAT1, CAMSAP3, GSTM2, RAB4B, MAGI3, MRPS6, RAP2B, ATXN3, GUCY1B1, MRPS11, UBXN2B, PRKRA, TMEM11, AVL9, PIK3CA, SOX3, PREP, RCAN1, FBXL18, EHD1, RAPGEF2, LIN7C, MRM3, PCMT1, LZTFL1, GABRA3, AASDHPPT, MAP3K7, RPL6, MMP25, DHCR24, KYAT3

Column: ao4c05039_si_001.pdf-68-RAB10
Genes (152): HMGA1, UQCC2, PRKCQ, STK39, LRSAM1, CHEK2, NME3, MTMR1, SKP1, G3BP2, MAPRE1, ANKFY1, MRPS21, GSS, MARK2, DHCR7, PDSS2, RAB3D, GLO1, DGUOK, PPP1R18, RAP2C, CYC1, TNIK, SLC25A19, PRKAA2, PCDHGB4, NDUFAF3, PTPRK, MRPL39, SMARCAD1, GNAS, GRIPAP1, GLRX, RNF25, NDUFAF4, GGA3, AP3D1, PPIA, IGSF8, ATP6V0D1, PXMP2, TRAPPC8, HM13, CLCN3, SLIT1, ARPC1A, SLC2A1, SLC43A2, FIBP, LSM12, ICAM5, NDUFA9, GRK2, PITRM1, SH3GL1, ARFGAP1, FAT3, PEX3, MRPL48, SMS, PCCA, C12orf57, HTRA2, CAMKK2, SOSTDC1, MCCC2, CNN2, TRIM27, FDXR, CC2D1A, TKT, VANGL2, ANKS1A, RAB31, NIPSNAP2, CDK12, DICER1, ZPR1, PALM3, BABAM2, DUSP23, GFM1, HDHD3, MRPS18A, RAP1A, COMTD1, SFXN1, MACROD1, RAB12, PLA2G15, VDAC2, RTCA, INPP1, SNX30, SLC25A1, HS6ST2, TBC1D7, PLEKHM2, AUH, KIF21A, MRPL4, NFIA, NDUFB3, IFRD1, RBBP5, TRAPPC4, ATP6V0A1, TWNK, HADH, EPDR1, NDUFS6, GFM2, DYNLRB1, COQ7, ECHS1, OCRL, ZNF48, DYNC1LI1, VAPA, PTPRZ1, HEATR5B, NOPCHAP1, CORO2B, ATP5ME, HBS1L, NOS1AP, C6orf89, KIAA0513, TUBA1C, SDHAF2, FAM120C, TSC1, KANK1, ACAD9, MAPK8IP3, VPS29, DOCK11, YWHAE, RTN4, PTRHD1, DYNLL1, DNAJC19, STK38, MCRIP1, MTMR14, GNA11, CAMK1D, IARS2, TCEAL4, MAP1S, CHCHD3

Column: ao4c05039_si_001.pdf-69-NCKAP1
Genes (160): MYL9, LDLR, ISOC2, OGT, SPTBN2, RDH14, RAPH1, ATRN, KDM4A, TMEM70, POLDIP3, TXNRD1, ARHGEF11, FAM169A, NT5C2, MRPL13, IFT122, PRODH, CCNH, ITPK1, NDUFB1, HSBP1, VWA5A, PMPCA, CBX1, MRPL18, VPS26A, PDE5A, FGD4, PARK7, RAB22A, NUP50, HP1BP3, ARMC6, TM9SF4, PEX14, MGRN1, DUSP3, BCAT2, TSC22D1, SEL1L, HGD, KIAA1143, LPCAT4, ATP2B1, MRPS35, GEMIN5, TMX4, TACC2, ASNS, NUDT11, BDH1, DOP1A, RBPMS, NEO1, CDC34, CYFIP2, SWAP70, UMPS, ARHGDIA, PPIP5K2, COX4I1, SARNP, CNOT11, ATP2C1, RAB14, PHKG2, TSPO, LRRC41, FARSB, FRMD4A, EFR3A, SNRPA, ARMCX2, GNL1, APLP2, IL1RAPL1, SULF1, PLD3, TBC1D24, MRPL21, MT-ND1, SDHB, GDAP1L1, CCT8, TAB1, DIP2C, DAP3, CBR4, HINT2, ZNF428, KNSTRN, ACTR1A, BLTP3B, GEMIN8, ABL1, PPP2R5D, PREPL, PHF10, RAB4A, PDK1, WDR13, C11orf98, TIMM17B, XPNPEP1, IFIT5, CD276, DBN1, RMND1, DOP1B, SMPDL3B, TOLLIP, ANKRD50, C17orf75, ENOPH1, MRPS23, AGFG1, TUBB8, ACOT9, ACLY, SEZ6L2, AKR1B1, TTF2, PEX11B, VPS26B, DECR2, SELENOI, PRPS1, DNAJC16, CLPP, ALDH1B1, NHERF2, ACBD6, VAT1, MRPL35, PPP2R5C, PLCB4, PDHX, PDCD5, PRPSAP2, UBE2Q1, UBE2L6, NECTIN2, SDHC, SCRN1, AP3M2, ATP2B4, OCIAD2, HAX1, AIFM1, CDK16, CAMSAP2, PPOX, ELAVL4, PRKAR1A, RPS6, CHMP7, SARS2, CIAPIN1, NUDCD3

Column: ao4c05039_si_001.pdf-70-HSCB
Genes (158): FBXO44, CPNE2, SRCIN1, EIF4G3, PTPN5, FIP1L1, CLTA, CTNNB1, PHB1, HSPA4, VPS33A, PPP2R2A, HIKESHI, ARF6, AGAP3, ZNF598, EHD3, DDA1, CHN1, NARS2, DARS2, SRGAP3, RABGGTB, UBR3, ZNF326, TES, PPP1R7, OGA, CHMP4B, SUGP2, PI4K2A, PBX1, PPME1, PARP2, ATOX1, COX6C, ANKRD44, NAGK, WDFY1, GAMT, AP3S1, HNRNPDL, ADCY2, IAH1, NUDT3, RB1CC1, NDUFS7, ETFA, PTGFRN, IRF2BP2, MLYCD, NDUFAF1, GOLGA3, PRKCI, SLC5A3, COA1, AFG3L2, LCMT1, EPN2, MYO18A, NRBP1, NAXD, CARS2, NDUFB9, EIF3K, CDC42BPB, UBXN6, ALG6, MTRES1, FADS2, MARS2, RPL15, LPCAT1, ALS2, PFKP, FTH1, PLTP, KLC1, SLC7A1, TCP11L1, PWWP2A, SIRT5, TBCA, CAMKV, MCU, NSD1, CAMSAP1, NAA35, PNO1, PAK2, PCCB, TOMM5, EIF4H, CHMP6, GBA2, PFDN2, TOMM22, CUL1, CMBL, IMPDH1, MAGI1, NID2, TDP1, MAU2, CMC1, PFDN4, HTT, NOC4L, CDC27, DAG1, VDAC1, UCHL5, DLST, GPM6B, CDC42, SRXN1, ARF5, HTATSF1, AP1S1, CD99, DCPS, ACTR10, C11orf68, TRAP1, WNK2, RNPS1, CHD7, CHORDC1, BRSK2, RDH13, LONP2, FCHO2, ERI3, GNA12, DAPK1, GPR108, VKORC1L1, SAMD4B, PGRMC1, NRDC, C1QBP, SNX3, ACTL6B, IDS, AGAP1, URGCP, DNMT3B, MAP1A, BBS2, HSPH1, DCTN6, GSPT1, SHANK2, DOLK, SCOC, AHCYL1, NUBPL, MTMR9

Column: ao4c05039_si_001.pdf-71-QTRTD1
Genes (156): SMC5, NDC80, MAN2B2, SMARCA2, RAPGEF1, PPCS, BCL2L13, TXNDC9, PGAM1, PLBD2, TIMM23, APOBEC3C, MYCBP2, EFR3B, UBE2O, TLN2, NEK6, TRMT6, FN3K, GLRX5, DDAH1, NDUFS5, CKAP5, ABHD10, ACTR2, CD38, ELOB, BUB1, PRP4K, PITPNB, HYCC1, NSDHL, OTUB1, CXXC1, DNAJB6, MOSPD2, STK24, OXSR1, RANBP6, NDRG3, MYG1, AHNAK2, ABR, CAVIN1, RPL27, MRPS2, RPL35, LANCL2, MAP2K7, ARHGEF12, NEDD4L, TYW3, PRDM10, DNAJB2, PTMS, BCL7B, TAMM41, MRPS9, TFCP2, PELO, PPP2R5B, PTPMT1, GDI2, PPM1H, ISLR2, RPL34, CEP43, RABAC1, SLC25A17, ITGA7, EPS15L1, CHMP1A, PMEL, FUCA1, WARS1, SAMM50, PPIL1, SMAD4, HMCES, POP7, HLCS, MMS19, RALGAPB, FAM171A2, LACTB, RPL36, SCAMP3, VCPIP1, PFDN6, GCSH, NCBP2AS2, ITM2C, TARS1, NUP35, ZFYVE26, EDC3, CAP2, KATNB1, AK2, MTSS2, OXA1L, SLC8A2, ZC3H15, RAB3C, PLXNB1, MYD88, HSPA8, PITPNM1, MRPS15, MRPS7, RSL1D1, PURA, USP15, YRDC, DBT, PFDN5, MNAT1, EXOC2, NDUFA11, MRPS31, MAP2K6, ANAPC5, SMYD3, CYP27A1, ARMH3, ELMOD2, RPL23A, RAB8B, MRPL15, RAP1GAP2, GDAP2, DDX51, PIP4K2A, CALD1, AGPS, GABARAP, WDR44, NDUFA5, FAM3C, ROGDI, N4BP1, VPS16, BRAF, NLGN3, NOVA2, ZC3H7B, NDUFA10, ARIH1, SAP30, SPATA20, ISOC1, NDUFB10, RPL7A, VPS50, PGLS, SEPHS2

Column: ao4c05039_si_001.pdf-72-POLR2J_POLR2J3_POLR2J2
Genes (156): LRRC40, LYPLA2, EXOC8, CCT2, ME2, KIAA1217, CLTC, NRP1, STK11IP, PISD, C2CD4C, CCDC43, OPTN, SYVN1, SHOC2, RPL24, POLRMT, TTLL12, VPS13C, UQCC1, CCDC88A, FAM91A1, AHSA1, RABGAP1, CDCA7L, RSU1, USP22, TAGLN3, MPI, RAB5B, GRAMD1A, PPP1CA, SDR39U1, DMD, USP4, CNTNAP1, BTF3L4, GET3, PSMG3, HSPBP1, RPS6KB1, MRPS27, ARMC10, EGLN1, FDX2, MRPS12, PSMA2, NT5DC2, FXN, DIS3L2, DBI, CCNA2, DST, TAGLN, CEPT1, TACC3, MRPL27, YARS2, UBE2Z, ECH1, TNPO2, PSMC5, MTMR2, ATPAF1, XPR1, COPS6, SNTA1, SIRT3, TCEAL1, SCO1, PGS1, TUSC3, GTF2H4, EHBP1, TIMM44, ATAD3A, GCDH, VTA1, COQ9, ATXN2, HSPA9, KPNA1, NUS1, CCNY, INTS6L, ABHD4, LZIC, NAA25, HMMR, PDCL3, RPS13, NUP54, VPS53, EIF4ENIF1, CFDP1, NDUFB7, NEBL, ZNF787, EIF4A2, MRPL41, PIP4K2C, RBBP9, MECR, CDH2, STX17, TUT7, PDXK, TXNDC17, ATP6V0C, CERS2, NCAPH2, DNAJA1, PPP6C, PFDN1, RABEP1, ARPC5, HSD17B7, FBXO2, TOR3A, PLPP6, PAFAH1B2, ATE1, FMNL3, ACACA, MAP4K4, USP11, TJP3, PEPD, ECD, SLC4A4, RPL32, RAB6B, SCAF8, TOMM40, ELAVL3, OPA3, FDFT1, SRPK1, USP5, VPS51, VPS35, UBE2K, SNX8, SHMT2, METAP2, WNK3, UBA5, IQSEC2, COX6B1, MRPL17, CCN1, RPL21, CNPY3, CTCF, AFTPH, MAPKAPK3

Column: ao4c05039_si_001.pdf-73-RAP1B
Genes (158): ZMYND8, MICAL3, TRAPPC11, VIPAS39, AP1G1, ERGIC3, STIP1, PLXNA3, DCTN4, CC2D1B, NACAD, PWP1, MOCS2, SCCPDH, NDUFB11, DLG1, NMD3, ASPSCR1, DYNC1H1, DPY30, CDC42BPA, PDF, KIF20B, VAPB, MRPL24, EIF5B, BZW2, DNAJC8, PDZD8, NSFL1C, TPM2, TOMM34, PRRC2C, ELOC, PMM1, VLDLR, STMN4, DBNL, GCLM, SH3BGRL3, INPP5K, CUL3, FASTKD5, HDDC2, GPT2, UTP18, GMIP, HDGFL3, PACS2, EPM2AIP1, MIPEP, TPM1, PDE4DIP, AP1B1, RALGAPA1, DLGAP4, TTI2, CPT1A, MRPL16, OPLAH, CARS1, BORCS5, DNAJC11, GTF2I, RAB3GAP2, UBE2L3, MVB12B, LRCH2, SUPT4H1, RPLP1, TMEM126A, TMEM126B, SLC35F2, EIF4A1, NDUFA7, PICALM, ISY1, VAC14, UBE2R2, MT-CO2, MRPL37, EIF1B, ZNF512B, HIP1, TBL3, FN3KRP, BCAR1, SLC22A17, SRSF11, PFKFB2, CAPZA2, EML4, ETV6, DDX20, TFG, OTUD7B, DERL1, CARM1, ADI1, PTP4A2, SYAP1, SHFL, SELENOW, DNAJA3, AFG2B, TRIP13, PLCL1, NUP153, DDX24, CGGBP1, SUB1, TRMT5, PPA2, RUSF1, PPP5C, RPS19, DHX30, VPS33B, POLR3B, WDR45, GSTP1, TTC4, LYPLAL1, PRCC, COPZ1, IGLON5, RPL31, WRN, ATXN2L, BAIAP2, RMDN3, NDUFA12, DHODH, HMOX2, ZSCAN10, LRRTM4, WDR41, METAP2, GPC1, CHERP, RPS24, SRC, SAP130, NDUFV1, TBPL1, SFRP1, DCTN2, C1orf35, XPOT, INTS7, PCYT2, MED10, PYCR1, VPS52, REL, PI4KA, PRKAB1, FLVCR1

Column: ao4c05039_si_001.pdf-74-SLMAP
Genes (160): MAN1B1, RAB7A, TMEM9, MRPL44, GRM3, TECPR2, UBE3A, NF1, TBCK, HSD17B8, IBA57, IMPA1, SERPINB9, VBP1, RAE1, WDFY3, MIEF1, C2CD5, ACAA1, MAP2K3, PPP2R1B, YBX1, CLASP1, P4HTM, POLG, NOL10, BYSL, COPG2, EIF4EBP1, PAXBP1, PIP4P1, EEF1B2, SNF8, CNKSR2, UFD1, POLR1G, MDK, STUB1, FBXO30, PPP1CB, MAEA, ARL15, ASAP1, CCDC86, GPD2, MRPL19, ABCE1, CMC2, DCTPP1, ATL2, ZDHHC13, BORCS6, LSS, UBP1, NDUFB4, DNAJC13, SMARCA4, MPDZ, ATRX, DNM3, NOL8, VPS25, THRAP3, RPL7L1, BCR, FABP5, GPAT4, ACADM, PTPN9, CADPS, SLC4A2, MRPL45, STAM, RBBP7, CFL2, SEC23B, CDK18, HEBP1, UTP14A, TRIOBP, PMS1, ITGA6, PRSS56, ADGRG2, UBE2A, KIF1A, MASTL, EXOSC2, GINS3, COMMD4, GLRX3, MRPL11, TIMM13, LAMA5, NPEPPS, L2HGDH, ARHGEF2, OS9, UBR4, OCIAD1, RPL3, FERRY3, OSBPL2, RPL37A, SOD1, CD81, NGEF, PLS3, R3HDM1, PSMB5, SLC30A7, PTBP1, LRRFIP1, MRPL1, NCOA5, TPX2, TRNT1, XRN1, TCP1, AASS, CAB39, NDUFB6, MTCL1, MRPS24, FBXO22, CYB5B, PKM, RBP1, CNOT10, MRFAP1, CUL4A, ALDOA, THUMPD3, UROD, CYB5R1, MRPL50, ERCC4, HMGN4, CKAP2, PYCR2, TRIM32, ERCC6L, GDPGP1, TOP3B, TSG101, GNPAT, TMEM68, MTG1, PTPN1, FSCN1, RANBP3, BKGD, HMGB3, SGTA, POLDIP2, PSPC1, MKLN1, EXTL3, ATM, COA3

Column: ao4c05039_si_001.pdf-75-ARL8B
Genes (157): NDUFS1, VPS8, HDAC4, GEMIN2, NDUFV2, HARS2, MXRA7, MRPL40, CBR1, EFHD2, UBAP2, PRDX4, RHOT1, SPAST, SIRT1, DBR1, ARID1A, MINDY3, VPS13A, RIF1, MRPS26, EPPK1, SEMA3B, VRK1, PIR, MRPS30, POMGNT2, UCKL1, SNX24, KPNA3, EIF4G2, RPS23, ARFGAP2, CENPF, CTBP1, ANKMY2, VPS11, TRIM26, POGZ, RPA2, GNAI3, WDR20, FBL, OTUD4, TFIP11, CLPX, RNH1, DHTKD1, ANK3, AKT1S1, MED24, UBQLN4, HECTD4, ARFIP2, RFC1, DENR, ARID3B, NAA16, ORC3, BTAF1, RPF2, STRN4, MLLT11, POMP, RPL10, ATG4B, CAPZA1, NLN, PIKFYVE, CSNK2A2, MICU1, CCT7, MRPS18B, PTBP3, PSIP1, RAB8A, EFNB3, NANS, LARP1B, ATXN10, HPDL, EIF4B, MUC19, TALDO1, GEMIN6, PANK4, CNP, UGP2, SRPRA, SCARB1, B3GLCT, SUOX, DNAJB4, NCSTN, USP7, FHL1, TTC1, HARS1, TTC5, ANP32B, ARHGEF40, RPL10A, UBA3, CHP1, FARSA, FKBP3, SNX4, MAGED2, PCK2, ATG101, KLC2, EIF4G1, MID1, PDP1, LARS2, EIF2AK4, WDR59, RAB1A, ALDH18A1, MORF4L1, WASL, SNX17, GADD45GIP1, HSPD1, PURB, DDX50, FLOT2, GSDME, PDK3, L1TD1, LSM4, ACAP2, TF, NUCKS1, UBAP2L, DTNA, PALS1, TEX10, MRPL58, HDHD5, SUGP1, RNF123, NSA2, PPAT, FPGS, NAA15, MMUT, USP10, UTP6, CCT5, ARPC3, BSG, DNAJA2, MAK16, LARP1, ACSF3, RPL8

Column: ao4c05039_si_001.pdf-76-ANKRD28
Genes (158): URB2, ABHD17B, MCF2L, OSGEPL1, ZNF143, PPP1R9B, BUD23, NDUFAF7, ENO1, MAP2K2, YTHDF1, TAF4, WDR91, TGS1, PALLD, TRAPPC10, COPS5, CNOT9, TTC39C, EP400, GTPBP1, HTATIP2, TSR1, LTV1, PPP1R21, ISCA2, HOOK1, CIP2A, APAF1, ACTN1, FKBP4, FNBP4, TIMM50, TBC1D9B, FHIP2A, TBCD, FLNA, TAOK1, UBQLN1, SNX12, DCTN5, GNA13, ZMYM2, RRS1, CLPTM1, RABGGTA, TASOR, EIF3J, ZNF462, PPP1CC, MRPL43, RPL18A, SMC6, RBM26, KIF21B, ERGIC2, QRSL1, POLR2B, EIF2A, TCF25, PGK1, BCL9L, UFC1, FBXW9, AMT, EMD, NUP160, GPX4, KIF5A, CD44, GTPBP3, RPS25, GTF3C2, RIMS1, TRA2A, PFN2, ACAD8, NPRL3, DAZAP1, GSKIP, VAT1L, BCL11A, LAP3, GATM, PGP, GOLGB1, PRMT3, PTRH2, VPS13D, TK1, ASMTL, HPX, ATG2B, ROCK2, UQCR10, DDX18, TRIM56, ROMO1, SORBS2, YEATS4, CAD, MRPL33, CYP51A1, ABHD14B, ARFGEF1, NDUFA6, ARPC2, AAGAB, SRRM1, RAB18, POLD1, IGSF3, HMGXB4, STK10, ACP1, INTS11, COX15, HGS, MRPL54, TDRKH, WDR74, RAD23A, GRHPR, SCAMP4, DDX5, PPP6R2, URB1, NSUN2, SLC38A1, CARMIL1, SLK, MRPL52, XPO1, CSDE1, KDM3A, THOC2, MAPK8, SF3A1, STAU2, ZNF106, WDR48, ABCB7, NSUN5, NAPA, SACM1L, CCT3, ACTR3, PTEN, AP3M1, MRPS10, ARPC5L, NIF3L1, PSME3, ZCCHC3, UBA1, RAB21, RSL24D1, H1-10

Column: ao4c05039_si_001.pdf-77-DUSP12
Genes (159): EEFSEC, FAT1, EEF2, PIK3C3, ELAC2, LSM14B, PIAS2, PUM2, WDR75, DHX9, FTO, PRRC2A, EXOC7, SYNRG, GPATCH4, KPNA4, MYO1B, WBP11, SEC24D, EXTL2, PMVK, NT5DC1, INTS1, ATAD1, CAND1, PLCL2, MPHOSPH10, DDAH2, EXOC1, ZNRF2, ATXN7L3B, CTNNBIP1, GOPC, BRAT1, SEC61A2, LARGE2, EXOC5, TWF2, MDC1, CBX3, EEF1G, SLC25A15, PNPT1, BRIX1, SSRP1, GMPS, RMC1, MTMR12, IQGAP3, STRN3, CACYBP, DDB1, C5orf22, LRBA, RASAL2, CHTOP, NOL9, GAPVD1, TGFBRAP1, PRUNE1, PRPSAP1, MPRIP, SLC38A2, PRDX2, STRAP, MMP15, PIN4, NDUFB5, UEVLD, UTP20, NRCAM, RBPJ, NAB2, CPQ, MSRA, TGFBR1, JUP, SMARCD2, TAF15, AK3, PPFIA1, WDR33, IPO11, CTNNA1, RBM19, PSME4, TUT1, DHX36, SIPA1L1, TRAPPC3, TP53I3, USP48, CCNB1, USP24, USP32, NADK2, PPP4R2, DUT, PGD, IFT140, LTA4H, SMU1, EXOC6B, COPA, ANXA7, COPB1, ADSS2, EXOC3, ARMCX3, SLC7A8, SMC4, CIAO2B, PPP2R5A, SERPINI1, PARG, PRKCD, G3BP1, SEC31A, GRPEL2, ITSN1, PXN, NOL7, PPIL3, ANP32A, NT5C3A, UAP1L1, CARHSP1, DNAJC17, MAP4, CYB5R2, DPYSL4, MRRF, APC, GDI2, CAPZB, CSE1L, ARMC1, RBBP6, UTP4, CASTOR2, PCSK1N, AKAP1, GIPC1, MRPL46, MCMBP, DDX6, DPP9, SF3B6, HSD17B12, PRMT1, FAM124A, PFKM, KIF2C, PPT1, RAB5C, PTPRA, ARID1B, NUMB, DUS2

Column: ao4c05039_si_001.pdf-78-MTHFR
Genes (159): SCYL2, DYRK1A, NR2F6, MIA2, SLC27A4, LRP1, CHCHD1, YBX3, BLOC1S2, VARS1, GJA1, GPS1, GSR, PABPC1, YARS1, COPS4, SCYL1, STAT2, GLUL, APPL1, CNBP, TTC9C, GGA2, COPS7B, ARHGAP1, NUDC, SPRYD4, PA2G4, RPL13, PCBP1, ARL10, GMNN, GIGYF2, KRI1, MRPS14, RBSN, IPO5, SKIC8, GATAD2B, TCOF1, ITM2B, ZMYM3, EIF3D, AHCY, BPNT1, GSPT2, EIF3L, DYNC1LI2, HMGN5, ATAD2B, ATP13A1, CLUH, TAP2, RCC2, PLGRKT, DCP1A, CTPS1, RPL28, MCAM, CCT4, WRAP53, RWDD4, VPS37C, MED25, TOMM20, WWP2, FASTKD4, RAB39A, NUDCD1, CRTAP, SCRN3, RAVER1, RANGAP1, NIPA1, USP8, RETREG3, KATNA1, AGPAT5, NPM3, UBR1, RPL38, ATG3, AMPD2, HMBS, MRPS25, FOCAD, PM20D2, SRP19, MTHFD1L, NMT1, ETF1, ZNF638, RHOA, CTSD, TBCE, B4GAT1, SBF2, MON1B, DNTTIP2, NXF1, PTDSS1, DHPS, FAM117B, SACK1D, EXOSC1, LMF1, RTF2, ALG8, LRRC8A, UXS1, TMEM214, PARL, RPL7, WDR82, ROBO1, RANBP9, RPS4X, STK11, DDX52, CEP41, GID8, SURF1, LAS1L, TMT1A, NAA10, ENSA, ZNF512, PPM1A, EXOSC4, COX7A2, EEA1, TIMM22, MT-ATP6, GAPDH, TNPO3, TM9SF2, TSPAN14, CTSC, TMEM94, TSLIG3B, PPP1R12A, RPL23, XPO6, SPTLC1, IVNS1ABP, CELSR2, GPX7, MRS2, TTC19, PKN1, PTGR2, ACOX3, ATP8A1, STRIP1, PRRC1, MRPL53, LANCL1, APEH, SUN2

Column: ao4c05039_si_001.pdf-79-WASF3
Genes (157): RENBP, SH3BGRL, EMC7, NUDT16, PRPF3, ITGB8, MIF, IMPDH2, ACIN1, LSM7, CNOT12, IRS2, IPO7, SCFD1, GLDC, MRPL32, OSGEP, TRMT1, CELF1, CCDC6, CHAF1B, CNDP2, TRIR, MAD2L2, AGL, MRPL2, CTTN, SYNPR, MRPS16, LIMCH1, NACA, RANBP2, BCAM, TRAPPC13, PPP6R1, SRRM2, RAB3GAP1, ENPP4, TMF1, LARP7, PTK2, SARM1, UBE2M, HIGD1A, MFN1, NOC2L, GTPBP4, FBLIM1, DCTD, BAZ2A, PTK7, SARDH, TM7SF2, DNAAF10, NIP7, COPS2, TNPO1, RABGEF1, AGPAT4, RCOR2, LAGE3, HUWE1, KIF13B, HNRNPL, ECSIT, HIF1AN, ARCN1, CDC37, MOCS3, DOCK4, RAB11FIP5, FMR1, ISYNA1, GGCT, CLPB, AAMP, CPD, GSTA4, GTF3C3, VCAM1, REPS1, ARMC9, ZNF646, CRYZ, TRIM33, SNX9, DCTN3, TRAFD1, SLC35A4, SERBP1, PDPR, PPID, UTP25, LSM14A, NFS1, NFRKB, PDAP1, ETFB, EIF3B, RBM17, HNRNPLL, LSM5, FAM120A, THAP11, PPP4R1, UBL4A, HSD17B10, MTX1, LARS1, PRRC2B, SMC2, ZNF121, PYGB, GMPPA, DYNC2H1, EXOSC3, XPO7, LDHB, PCBP3, CDC16, MCM5, EIF3M, RPL14, MRPL55, PRORP, AIMP1, SLC30A1, IFT25, THNSL1, RAB6A, PLK1, TIMM8B, RPLP2, PTGES3, BRD3, MCM2, MYO9B, GET4, ENY2, ZNHIT3, BCKDHB, CYP2S1, UBE4A, FAF1, EIF3F, USO1, MIF4GD, MARK3, RNASEH1, DCPH1, DNER, ZNF579, CIAO1, USP19, ABT1, GART, PARS2

Column: ao4c05039_si_001.pdf-80-TSFM
Genes (158): PATZ1, RALB, RNMT, GEMIN4, MMGT1, OSBP, EIF2B3, TRMT11, PELP1, NAE1, DAPK3, RAMAC, GALNT7, RPS29, CDC20, XRCC4, STRN, RPS3A, DPM3, MLST8, PSMB3, DIS3, LAMTOR1, UBLCP1, MOV10, DHX29, HMG20A, SCML2, GTPBP10, F11R, ADAM9, EIPR1, MPP7, MID1IP1, PTPN23, SYT6, CAND2, ADD3, HSP90AB1, SYNE2, UFM1, HEATR1, UPF2, RIMOC1, PGM1, EARS2, CYB5R3, SNW1, GALC, ZC3HAV1, MPHOSPH6, TACO1, DDX55, BTF3, NTRK2, SH3PXD2B, SURF6, MAT2B, NOL6, PSMA5, PASK, NDUFB8, DIAPH1, PSMB7, PITPNC1, DMXL1, PAIP1, CAPRIN1, COPS7A, ZNF706, PABPC4, HECTD3, SDAD1, NAV2, MIX23, TRIAP1, BAG4, RBM39, NOP9, TJP2, PACSIN2, ZNF219, ATPAF2, NAA50, BPGM, RPS2, EEF2K, LAMTOR4, CNN3, ABCB8, LNPEP, RPL18, RTN3, SPR, STOML2, TP53I11, MTX2, BTBD2, SLC7A3, MEX3A, SULF2, NKIRAS2, WDR13, CRACD, TPI1, DDX21, CHAMP1, CDKN2AIP, MB21D2, SRP54, TNRC6B, POLI, SMG5, MEAK7, HDAC6, VRTN, VWA8, MPDU1, AIDA, TXLNG, RAB1B, ERG28, ADAR, PEX5, STX4, SMARCA5, TPMT, COQ5, MTOR, YTHDF3, WIZ, LIPA, UGT8, ABCF2, OSTF1, MED18, NTHL1, TBC1D5, GNPNAT1, DNAJB1, SEC23A, DYNC1I2, CPOX, FERMT2, EIF1AD, AP1M1, TMEM33, PCNP, ATG9A, FANCI, RPL12, OAT, ADSL, PCM1, GBA1, XPO4, PAG1, XAB2

Column: ao4c05039_si_001.pdf-81-CRNKL1
Genes (156): HERC4, PI15, YTHDC1, XRN2, IMP4, MCM7, RPN1, AUP1, UTP11, EML2, RPS11, TBC1D13, SRR, TPP2, EXOSC5, SEC24B, VPS4A, PARD3, ACSS2, TMTC3, PSMA7, ADAM10, MACROH2A1, GTF3C1, ARAP3, MRPL22, CEP97, EIF2S2, KPNA2, VCP, SLC6A6, MAVS, NUDT1, FLOT1, BCKDK, ENAH, METAP1, ACBD3, EIF1, NDUFA2, FLAD1, NAT10, XPO5, NOSIP, ZNRD2, HPF1, NMT2, DIP2B, DHX37, MCCC1, CCNL1, THSD4, SBNO1, NOA1, WASHC5, DPCD, AURKA, CPNE3, PTBP2, FAM177A1, BCKDHA, N4BP2, CTTNBP2NL, PBDC1, MPP1, PRKAA1, NRBP2, PKP2, RIPOR2, DPH5, SEC24C, POLR3D, YIPF5, MLF2, PPM1F, NUP85, PUS1, NDFIP1, UAP1, XIAP, NUP133, TOP2B, TSC2, GTF3C5, CHMP5, SLC33A1, SUGT1, SKP2, TMX3, SLAIN2, RAB11B, ATP2A2, RAB2B, WASHC4, GRSF1, DOCK6, RPAP3, BROX, CHD3, SMCHD1, DCUN1D1, LAMC1, GGPS1, UBE2H, WDR3, NME7, COG3, USP39, CSTB, NAA40, CAP1, AGO2, UBE2I, GLYR1, LIMA1, RIC8A, COPE, MAPK3, GOLM2, SCPEP1, YTHDF2, COPS3, GSTZ1, MRI1, EIF3A, USP13, UNC119, HDHD2, EXOC6, ATL3, RPUSD2, NUDT21, INTS3, MRPL14, TOMM6, UROS, NOL11, AMFR, URM1, PSMF1, TRIP6, TIAL1, ARL5A, RNF214, LASP1, TBCC, ZYX, MRPL9, XTBD1, CBARP, TELO2, MCM4, RETREG2, DSCC1, TBC1D1, EMC8

Column: ao4c05039_si_001.pdf-82-OGFOD1
Genes (158): IGF2BP3, NAXE, TOR1AIP1, PTPN11, PDLIM1, SLC25A13, FTSJ1, ZCCHC17, TP53BP1, ZC3HC1, LPP, CSK, DOCK7, DDX47, RUVBL2, STRBP, EXOC4, RYBP, ALDH6A1, NCK2, ARL1, KAT7, IARS1, NUDT9, RBM42, EPRS1, PYM1, TOX4, RAD23B, TRIM28, PXDN, MEPCE, PATL1, CTNNBL1, ARSB, HCCS, PGAM5, TXNDC5, EIF3I, RPL26, WDR45B, USP34, EFNB1, SLC25A24, GNPDA1, ANAPC4, JMJD6, MTHFD2, PIK3R4, TMEM14C, TBC1D15, ABCC4, NSL1, EBNA1BP2, FHIP2B, CRK, RUFY1, PTPA, PPFIBP1, SHC1, ASPM, DVL3, ABCF3, SEC13, MT-ND2, ATP6AP1, NUP98, SNAP29, TRAPPC1, CDS2, HID1, CPT1C, STK38L, KIAA2013, KDM1A, DNAJC7, PUS7, IDO1, ALG12, BAG3, RMDN1, FBN1, RTKN, SORBS1, ASH2L, PRPF4, LYAR, STXBP2, DCXR, MSH2, ADRM1, CLPTM1L, ATF7IP, RPL9, IRF2BPL, BABAM1, CAMK1, POLR2G, RIOK1, VASP, ELAVL2, MATR3, ERLEC1, NHEJ1, RBM12, IWS1, ARRB2, PCYOX1L, PDXDC1, NUDT12, EI24, SEC24A, CBX8, PSMA3, COX7C, THOC5, ALG1, NAP1L4, MEA1, RNF181, TMEM167A, QRICH1, DPP7, SF3B2, ITGB5, SNX5, COMMD5, USP36, STAM2, IVD, PSMG1, CNOT1, PSPH, PSMD10, RARS1, BSDC1, CSNK1A1, GNL3, HYOU1, CEBPZ, POP1, RABL6, RPSA, RPS16, ANKRD17, PMPCB, SYMPK, GOLGA2, ADNP, CCT6A, WDR36, FXR2, NVL, PRMT2, DCK, ARFIP1, TFB1M, CBS
